Gene lists read by software from the paper's tables and supplementary files (Rummagene). Names were converted to human gene symbols, whatever the organism studied; row order is not kept.

Genes (20): ANXA3, C4BPB, CALR, CANX, CGGBP1, GNAI2, GNB1, HEG1, HLA-B, HPX, HSP90B1, HSPA5, LGALS3BP, LTBP1, LUM, MSN, PELI1, RPL12, THBS1, TUBB
Column: CAM4-14-e70538-s001.docx-3-targetgene

Paper: PMC11733676
